Gene lists read by software from the paper's tables and supplementary files (Rummagene). Names were converted to human gene symbols, whatever the organism studied; row order is not kept.

Genes (365): SDS STAP1 PACSIN1 HLA-DPB1 ECSCR GCSAML IRX4 CD96 C1QA CXADR IL7R LMOD1 RGS13 ADGRL4 ANKRD28 KCNJ2 GK COL1A2 CLEC2D TNFRSF13C TEK ITK TRPM1 CSF3R SLC25A37 COX4I2 SERPINB5 HPGDS TPSAB1 SFRP2 SHANK3 SNCA MYCT1 MYL9 IVNS1ABP LEO1 CAPNS2 HDC S1PR4 RHEX TYRP1 COL17A1 IRF4 SP140 CALB2 ADRA2A FAM110D AOC3 NABP1 CD70 ARHGAP18 PTGIS ST6GAL1 LRRC26 DRD4 CDH5 ACTA2 SIDT1 XRN1 CFLAR MYBL2 PLCG2 CFP NICOL1 SELP IFIT2 GBP2 GPC3 PLA2G7 TNFAIP2 KLC3 TSPAN33 MMP19 VMO1 GATA2 RASGRP1 BLK CD28 SYTL3 S100A14 OGN RGS19 MYOCD S100B OSM DPT PDE3B LGI3 TRIM63 FMN1 TBX2 TM4SF18 SKAP1 CLDN5 LY9 PLAU KMO LILRA4 OLFML3 NKG7 CLCA2 KYNU SH2D2A HVCN1 CYP2S1 CLEC10A SOX18 MCAM MZB1 DKK2 CSF2RA COXFA4L2 MIA LGALS2 LIMK2 SLC32A1 FOLR2 MS4A1 CTSK MYH11 DCT S100A1 TNS4 RNASE1 MAP2K3 FCMR CDH19 CCL14 SACK1B CD300E SEL1L3 GJB6 MAP4K4 CD247 AVPR1A TAGLN SPIB RGS5 DAPL1 PDE4B FLT3 PMEL HLA-DQB2 FDX1 SELE HLA-DPA1 VSIG4 CAVIN2 PARP14 RAB25 KIT NFKBID LOX TREM1 MS4A2 NAMPT SOX17 CNN1 CD7 PHACTR1 HSPA1B NIBAN3 PTAFR GPR35 IL4I1 IGFBP6 RAMP3 ACTG2 MFAP5 TRIM29 KDM4B PTCRA KRT14 RCSD1 PDGFRL CLEC4C BANK1 SCAMP5 OMD VEPH1 IL33R PCSK2 CCR1 CFD IL1A CCL5 PLVAP MMP9 TAGAP IL1RN DDX60L NBN FBLN1 PTPRB ERG CAPN3 LILRB1 HLA-DRB5 GCNT2 C1QB STAB1 IL2RB VSNL1 GNG7 GZMM CCNL1 TACSTD2 TIE1 GSTM5 BTK CTSW SPOCK2 CASQ2 LUM CSF1R VWF FFAR2 GZMK TNIP3 PODXL MEF2C CD1C IRF6 LILRB4 CD79B TSPAN13 BMP2K FCER1A CD3D CDH6 LTC4S VWA5A CXCL3 MYLK HLA-DRA CPVL DUSP14 C1QC PLP1 LCP2 ARHGAP24 SIGLECL1 EREG CCN5 ITGA7 POU2F2 PHEX PDGFRA MMRN1 IRAG1 CD3G SLC18A2 P2RY6 LCK PHF20L1 SCT FPR3 FHL5 HLA-DOB APOD CD2 MMP2 DCN KCNG2 SHD ADAM28 DSG3 TCL1A CALHM6 PLD4 DSP CD3E SCARA5 PI3 HCAR2 HPGD CD86 DSC3 CFI MSR1 SOX6 CLEC4E DERL3 FPR1 BCAN PLN HLA-DQA2 PLEK PI16 HLA-DQA1 FCN1 CCL3L3 MLANA ACKR1 CD37 COL1A1 MAFG HLA-DQB1 IGSF6 FCGR3A GPR143 IL10 CCRL2 HLA-DRB1 SLC24A5 KDR CPA3 PIK3C2G KRT15 GBP5 ANKRD12 CLDN1 RERGL PTPN12 KLRB1 SFN DEFB1 FBLN2 CD163 GJA4 PKIB SYNPO2 TYR RBPMS2 HCAR3 GUCY1A2 FERMT1 PLEKHG1 WDFY4 RAB27B SMPD3 MS4A4A CMA1 FGD2 GPM6B TRAT1 RALGPS2 MS4A7 JCHAIN MS4A6A PTPRCAP ROBO4 CD79A MITF TFAP2B KRT6A GZMA TENM2 CD80 CTSG TNFRSF13B LAMP5 SVEP1 P2RY10 HTRA3 C2CD4B FPR2 TPM2 SOX10 AQP9 NSG1 FNDC3B MECOM DIPK2B GPR157
Column: mbio.03885-24-s0001.xlsx-Overall_annotated_DEGs-gene

Genes (301): NSMCE1 HLA-DRA AQP9 MACF1 FGFBP2 FCGR3A CAPG AOAH TXNIP LAYN NCR3 FOS MAP3K8 SPON2 RPS8 IL1R1 SLFN13 LAT2 GZMH TNFRSF18 SYNE2 EGR1 CCR4 FOXP3 LAG3 CD8B FAM177A1 OASL GADD45G FNDC3B NCAM1 CST7 AHR SMG1 IER5L RPS10 KLF6 RPS21 PLAUR MT1F CMTM7 GLRX CTLA4 EPSTI1 TNFRSF4 IL1RN MT-ATP8 TBC1D4 CXCR6 NBN GZMM CCL3 ATM DDX17 NAA50 MT-ND4L TESC C12orf75 DUSP2 AUTS2 DUSP1 GADD45B CXCL8 LMO4 XCL2 TRAT1 AKAP9 SESN3 IL18RAP GLO1 IFNG PGRMC2 RNASET2 BCL2A1 GZMA EEF1B2 YBX3 MXI1 SMC4 S1PR1 CEMIP2 PTP4A1 AGPAT5 PRF1 LYAR PLIN2 PHACTR1 NRIP1 PLAAT4 SLC27A2 CFAP36 TNFAIP6 FCER1G NFIL3 ICAM1 KLRD1 GZMK NUCB2 KLF3 ZHX2 N4BP2L2 RPL39 GNLY NEU1 IL1A MT-ND2 SPAG1 SOX4 UBE2S IFIT2 TSEN54 CCL5 PNISR RNF213 HLA-DPA1 MAD1L1 LGALS1 PIK3AP1 S1PR5 PTPN12 FES HLA-DPB1 CSF2 DDX60L HSPA1A CD83 TNFAIP2 ICAM2 TUBB4B G0S2 RASGEF1B CYSLTR1 GGA2 EMP1 S1PR4 RPS3A XCL1 IRF8 CLU CLEC4E C1orf21 RPS13 MATK RASSF8 KIT HAVCR2 UTRN METRNL RBMS1 LGALS3 HSPA1B CD69 JUN AKR1C3 RAMP1 RTKN2 AHNAK TNFSF4 GIMAP1 CORO1B MFHAS1 CD8A KDSR CLIC3 TGFBR3 IKZF2 P2RX5 LITAF FFAR2 SERTAD1 LST1 STAT1 FEZ1 CCR7 MARCKS RIN3 B3GNT7 H2AX NKTR PI3 MYOM2 RESF1 GCLM JMJD6 LPAR6 PPP1R15A CTSW RPL36A ITM2C MX1 ZEB2 TIGIT KLRF1 FASLG BATF GNG4 UGP2 KLRC2 STAG3 FXYD2 MT-ND5 TNRC6B DNAJB1 FXYD7 MYLIP FOSB CCL4 DDIT4 IL2RA SLA2 CITED2 HPGD SPTBN1 MCTP2 KMT2A S100A2 SARAF TRAF4 IPCEF1 GK PDE3B CARD16 IFIT3 KRT14 SOD2 SPINK2 GLIPR1 HSH2D HTATIP2 HIF1A MGAT4A FOXP1 PIK3R1 JUNB NR3C1 CRTAM PTMS LYN ITGA1 PLEK SAMHD1 NCS1 PLAC8 SELL AP3M2 GZMB LPCAT1 GBP1 NR4A1 GIMAP7 DCXR IFNGR1 CCDC57 GBP5 ACAP1 GPR171 GOLIM4 CSF3R MT1X DNPH1 IL1B NKG7 TYROBP IL12RB2 DCD CD27 RPS29 COXFA4L3 HLA-DRB1 CD300A ZFPM1 GPCPD1 CMC1 CD7 MAFF TNF CXCR3 CHPT1 IFI6 ATF3 MTF1 BACH2 CCDC107 SGK1 IGSF6 CD247 SRRT NINJ1 SSBP2 PLSCR1 C1orf162 LDHB ASH1L VAV3 MAF NDFIP2 SLAMF7 GIMAP5 NBAS CCR6 KLRC1
Column: mbio.03885-24-s0001.xlsx-Tcell_annotated_DEGs-gene

Genes (238): HSP90AA1 ZFAND2A MYO9B TTYH2 MAF APEX1 SIK1 CEACAM4 HSPE1 HSPB1 FRMD4A IL23A DOT1L SCIN SELL APOE SLC25A19 MT1F KLF2 NLRP3 LRG1 SLC40A1 CD9 HHEX FRMD4B CLEC6A FCER1A IGF1 CD209 CCL4L1 CALM3 LAMB3 MIS18BP1 F13A1 FN1 S100A2 FBP1 FABP4 DAB2 ATP5MC3 SLCO2B1 HGF MT1A HLA-DQB1 CST7 FOSB CHORDC1 LILRB5 P2RY14 MSC FBXO34 ME1 PRRG4 FCN1 MUCL1 FKBP4 HLA-DPB1 ITGB8 PLCB2 CXCR4 MT1X SMG1 RALA PRKAR1B HERC5 CYP2S1 KRT10 FABP3 EBI3 NBPF9 CXCL14 ITGA3 MCEMP1 JUN DCN FCMR ATP5F1A MATK TRMT6 ZC3HAV1 IL6 NPIPB5 PTX3 TIMP3 SDC3 PLTP HSPA1B FILIP1L PLCXD1 GPC4 NFKBID PKIB FABP5 FPR3 PLAC8 VDR CD36 SERPINB2 MT-ND6 SOX4 MMP19 ICAM3 KLF4 HILPDA VCAN HNRNPU BAG3 CD52 TNFRSF4 LGMN AXL NDUFC1 CR1 HLA-DPA1 SELENOP ANKLE2 IER5L LIPA FOLR2 MT1E LSP1 CA2 DNAJB4 TRMT5 RUNX3 MT1G DNASE2B ZNRF3 NRARP DNAJA4 LAMP3 PLK2 ABI3 DNAAF1 CD38 ARL4C JAML TREM2 GPATCH2L DDIT4 ZNF703 NR4A2 RGS2 MT1H CCND2 MAP4K4 HSPH1 TIMP1 A2M TSC22D3 SDS P2RX7 OTOA LGALS2 COLEC12 HSPA6 IER5 RGS18 ECE1 FCAR MAP3K20 RARRES1 F3 FCER2 TIMM8B CD69 MT1M FPR2 THBD OTULINL MT2A ERO1B HSPD1 BCL2L14 CLEC4D FAIM GFRA2 KRT14 TRABD FOS LPL OGT APOC1 TMCC3 ZNF503 ABL2 PDK1 PDE4DIP S100A12 DCD ARMH1 WWP1 ITGAX S100A8 STAB1 CCL5 VEGFB APOBEC3A EGR2 SPP1 THBS1 DUSP6 USP36 GAPT SATB1 HSPA1A WLS IL27 CD93 GPR155 BORCS5 LYVE1 RNASE1 NABP1 CHI3L1 EZR HPSE CYP27A1 CCL4 INHBA ZFP36L2 CXCL11 DNAJB1 MITF DHRS9 CACYBP CLEC10A MCOLN2 S100A9 LIPN KRT5 ACP5 IL2RA ATF3 SNAI1 PLD3 TNFAIP6 MAP1LC3A
Column: mbio.03885-24-s0001.xlsx-Mac_annotated_DEGs-gene

Genes (193): MT-CO3 RPL7A HSP90AB1 FOSB CLEC7A NCF2 RNASET2 VIM SYAP1 TXNIP RPL26 CCL3L3 RPL19 S100A8 RPS10 STEAP4 PDE4B RPL12 S100A6 S100A4 S100A10 CMTM2 HBA1 CD14 NACA MT-ND4 UBC RACK1 PROK2 GUK1 CD69 RSAD2 HSPE1 RPL37A SELL HSPA1A RPL6 RPS20 LGALS1 NFAT5 KRT5 SON DENND4A JUND RPL32 C5AR1 RPL23A ZFP36L2 MT-CO1 TPI1 RHOH LDHA HSPH1 IDO1 FUS RPLP2 RPL11 RPL35 TPM4 RGS2 RPL18 IFIT3 MT-ND3 MT-CYB SLC11A1 GLUL GBP2 RPS23 JUN ACTG1 FTL RPS2 HSP90AA1 RALGDS RPS3 MUCL1 KRT14 RPL31 PI3 IFIT2 PLEKHB2 YBX1 SNX10 COXFA4L3 HSPD1 RPL8 WSB1 RPS8 HSPA8 JMJD1C SCGB2A2 ANKRD12 SLC25A39 CXCR4 RPS15A UBB TALDO1 RPSA MX1 SOCS3 HBB RPL22 RIPOR2 DUSP6 RILPL2 NINJ1 LSP1 RPS18 NLRP3 RPS6 HCAR3 BTG1 HSPA1B RPS14 RPL13A MT-ND5 BCL6 ARID4B S100A11 RPL21 MT-ATP6 CCL4L1 RPLP1 RPS4X ZC3HAV1 MT-ND1 HLA-DRA SAMD9 NCF1 RPL7 RPL29 S100A12 MBOAT7 PLEK EIF5A TRIM25 RPL13 RNF149 PELI1 FOS LST1 RPL14 PTMA EEF1B2 DNAJB1 DRAM1 IL1B LIMS1 FFAR2 YBX3 CLEC2B MT-CO2 DCD SQSTM1 IL1RN TPM3 SLC43A3 CD83 IRAK3 CXCL2 ERBIN RPS12 SLAMF7 RPL5 GMFG MX2 SH3BGRL3 KLF2 GABARAPL2 S100A2 CCL3 S100A9 DNAJB6 RPLP0 FKBP8 P2RX4 EEF1A1 CCL4 RESF1 IL1A GYPC RPS5 RPL37 UBA52 RPL10A MT-ND4L LGALS3 HBA2 MT-ND2 CSTB RPL3 ZFP36 RPS3A
Column: mbio.03885-24-s0001.xlsx-ISG_annotated_DEGs-gene

Genes (233): KRT28 OAS3 WARS1 MMP7 LGR5 ZBTB7C CLIC3 ISG15 DCD SPDEF DLGAP5 CFD H3C2 IFI44 PARD6B C1QTNF12 GAS1 RASSF6 BBOX1 DAPP1 SEMA3C H1-5 DKK1 SPTSSB RSAD2 KIF23 CRABP2 ADM CCL27 CYRIA LTF RRAGD DMKN MKI67 KIF2C PLIN2 CD274 LEF1 MMP1 PRR9 GABRP UNC5B ADIRF FAM171B FBLIM1 MMP3 IFI35 CCL28 ANOS1 MSX1 KRT35 AURKB S100P FOXN1 KRT71 DLX2 IFITM1 HOMER2 TBX1 AQP5 BAMBI CDCA5 SOX21 QPCT TMEM45A THSD4 EPSTI1 SCGB2A2 FGL2 BMP2 C1R MYCN KRT15 LHX2 SAMD5 GTSE1 GRHL1 RARRES2 CDCA3 NPPC CENPA SCEL ELAPOR1 ARFGEF3 PBK KRT19 TCEAL2 PLEKHG1 LRRC26 KIF4A TOP2A KRT7 LMCD1 CALML5 GSDMC CYB5A MAP1B CXCL11 MIA EPHB6 ATP2C2 FST GPR12 G0S2 SFRP1 DEFB1 GPRC5C GJB3 KRT27 DLX3 ECRG4 NCAPG RRM2 PLAUR MGP SNORC NCALD SLC29A1 GMDS KRT23 PLEKHG4B LNX1 PSORS1C2 FAM13A MUCL1 SNCA KRT6B MT4 PKMYT1 MUC15 PKP1 H2AC14 F3 KRT85 HTRA1 S100A1 CORO1A APOE CXCL10 SERHL2 KRT18 NTRK2 PARP14 XAF1 CSTA INHBB CCNA2 NDC80 LGALS7B MFSD12 CALML3 PEG10 LCN2 PIP KRT10 NRG1 IFIT3 IFI6 KRT77 CLDN3 SLC26A2 WFDC3 FRZB AZGP1 SGO1 FABP5 PRR4 ESCO2 BNC2 ZG16B KRT6A MX1 MGST1 DSG1 CXCL9 H3C8 S100A3 GPX2 CRISPLD1 PDLIM3 OAS1 KRT25 TROAP CNFN GBP4 FGF7 CEP55 ASPM LAMB3 MSX2 FGFBP2 CHST2 PRICKLE1 KRT32 CXCL14 SMIM22 RHCG PNLIPRP3 IFI44L SHISA2 NUF2 DSG4 ISM1 DIO2 NOSTRIN UBE2C TYMS RHOV S100A7 EN1 SCGB1D2 TFCP2L1 LY6D ATP6V1B1 FAM3D ITGAV HSD11B2 MITF TRIM22 CMPK2 CDA TSPAN8 HLA-DRB5 PSME4 CYFIP2 GJC3 ITM2A SP6 PPP1R1B APOC1 DLX1 ZC3H12C CLDN7
Column: mbio.03885-24-s0001.xlsx-Keratinocyte_annotated_DEGs-gene

Genes (266): THSD7A FRZB CENPW ANGPTL5 RFLNB IQGAP3 TGFBI NTM TNFSF13B TENM3 ANLN CPNE5 PI15 TSHZ2 SERPINE2 FNDC4 RSPO1 CLDN11 CADM2 PTGIS CHADL INHBA WIF1 WFDC1 TPD52 MYO10 SUN1 TYMS IQGAP2 WNT5A ANKRD36C CCNB2 MT1F CCN5 CCNL2 HMMR TNN SLPI AKR1C1 PCOLCE2 KDM6B COL13A1 NKTR C7 TRIB2 FAM241A NDNF COL11A1 CYP7B1 IGF1 IRF8 TSPAN8 SLC26A7 DCD CCDC68 MUCL1 EPHB6 LIMS2 CAPS QPCT RORB SPARCL1 ADRA2A SYNE2 KMT2C MYBL2 BIRC3 MELK PDK4 PKMYT1 ASPN CKAP2L SLC22A16 STC2 CRYAB RRAD GREM2 CH25H CYGB CXCL1 HAPLN3 TMEM150C MGST1 THSD4 RUNX2 COCH CXCL3 POSTN CD74 FNDC1 SKA3 AURKB FMO1 PCLAF FABP4 CPVL SOX18 SOX2 DPEP1 CRABP1 LAMC3 PTPRD MT-ND6 APOE NKD2 HAPLN1 COMP TK1 C1QTNF3 LGR5 CA8 ACKR3 ABCA6 MT-ATP8 CD82 CTHRC1 HLA-F GREM1 PI16 BUB1B APOD MKX PERP UGCG PDE1A TPX2 CCL2 SCUBE3 ITM2A UBE2C DNASE1L3 MKI67 IGFBP7 ITGA8 TNXB BIRC6 KIF4A CXCL2 IL32 F13A1 LGALS3BP CLSTN3 SMG1 HAS2 C11orf96 F2RL2 DEPDC1 SPC25 COL6A5 DIRAS3 ZNF608 PTGDS RFLNA TCEAL2 NPTX2 BLTP1 MACF1 PLPP5 PRG4 DPP4 CDC42EP3 NECAB1 PAPPA2 APOC1 MAFA COL23A1 CTNNB1 EDN3 F2R MATN4 BMP7 DIAPH3 APCDD1 EDNRA NFIB FABP5 PCDH19 UGT3A2 PAMR1 PLA2G2A COL24A1 LEF1 RRM2 SVEP1 ZNF267 CCK CPXM2 LEPR RNF213 SEMA3C COL6A6 TNMD SRPX ARHGAP6 SLITRK6 KIF26B TFAP2A MT-ND4L EDIL3 PLEKHH2 PBK SFRP2 LONP2 MME CDC45 EFEMP1 RSPO4 ACKR4 NCKAP5 FAM180B FABP3 VCAM1 NR2F1 HHIP KRT5 KIF20A GHR TMTC2 CEP55 LUZP2 DOK6 CTSC GPC3 ABCA9 HSPB6 MT-ND2 TOP2A GGT5 MAMDC2 PGM2L1 CD70 BAMBI RGS16 EPHX1 RSPO3 SOX11 KRT14 AXIN2 CSRP2 RBP5 EMB COL16A1 CCDC3 NCAM1 NR2F2 CA12 HSPB3 STC1 CTSH GAP43 DIO3 COL21A1 COL18A1 CCL19 SCX DLGAP5 IGFBP3 S100A2 SEMA5A MEF2C PPP1R14A APBB1IP TNFRSF19 CENPM KNL1 CLEC2A
Column: mbio.03885-24-s0001.xlsx-Fibroblasts_annotated_DEGs-gene

Genes (234): CTSD LRRC1 RSAD2 FTL FAM110D OSMR STC2 KIF20A EZR THBS1 MKI67 SHCBP1 TFPI2 TIFA GUCY1A1 CBR3 UBE2C C1R INHBB IGF1 CSF2RB COL4A1 SELENOP SERPINE1 PLD3 PTX3 JAG2 GSN CXCL11 CCL2 SEMA3D EFEMP1 MPP7 SULF1 PXDN CSF2 SNAI1 SSUH2 SYT15 DOCK5 DCN GTSE1 GPM6A CHRDL1 SEMA3G ROBO1 SEMA3A RND1 MLPH S100A2 SRGN ATP13A3 CPE OAS3 PDPN KIF4A SIK3 FN1 TACR1 DEPDC1 NEBL TRIB1 IGFBP3 C2CD4B MT1M PPP1R14A CPLANE1 APOE LGALS3BP G0S2 LIFR PDE1A DNM3 CEP55 SPECC1 CXCL14 SRGAP3 AURKB RELN PCSK5 PIEZO2 C7 STX11 TSPAN12 STC1 PTRHD1 COLEC12 CYSLTR1 CCL21 IL33 TPX2 TSPAN5 PKHD1L1 PCDH19 IFI27L2 DIAPH3 DKK3 ADAMTS7 PLLP LIPA IL6 ADRA2C HJURP KIF15 KRT14 SOX17 MMRN1 LYST PRRX1 RASA4 SERPINE2 ANLN PERP DIXDC1 FSTL1 CCL14 LPCAT4 LAMP3 CSF3 TNFRSF10D CDCA8 RRM2 TM4SF1 APOD PDIA5 CXCL12 FUT8 KBTBD11 CTSC KRT5 ACKR1 INTS6 STON2 NFKBID STAB2 CYBA HMMR FNIP1 TFF3 DCD LRG1 RCAN1 SFN P2RY6 ACTA2 PRNP PROX1 COL21A1 TMEM70 PARD6G DOCK11 COL15A1 CCNA2 CPVL NR2F1 CDKN1A BMX RGS5 TXNIP FABP4 MMP1 DLGAP5 HEY1 PLK1 PBX1 SLC25A44 BUB1B ICAM4 MDH1 SLC2A3 ABI3BP ITPKC ADAMTS4 LYVE1 COXFA4L2 ARHGAP4 SELL BTNL9 PLAT EMP3 FBLN5 KIF23 COL4A2 PRDM1 STEAP4 ASPM CFD ARL15 NOTCH3 NABP1 DSP TSPAN2 NUF2 COL13A1 CEBPB TPD52L1 MX2 LGALS1 MYBL2 KLHL4 SLCO2A1 PBK LTBP4 BMP2 GBP5 APOBEC3B SLC25A25 CCL23 CD276 BUB1 FNDC4 IGF2 ABCC9 GJA4 EDN1 ZNF407 TRIM16 CLU SH3PXD2A DCAF8 TNFRSF12A F3 CTHRC1 NICOL1 TGM2 MRNIP SYT11 ZBTB21 CENPM SYNPO2 SGO1 SEMA4A LIPG FAM171A1
Column: mbio.03885-24-s0001.xlsx-Endothelial_annotated_DEGs-gene

Genes (92): KLK13 GJB6 GBP2 KRT6B CXCL8 PI3 C1QB SRGN NCCRP1 SPRR2B NCOA7 PLSCR1 CALML3 SERPINA1 NAMPT PDZK1IP1 SAT1 CEBPB IVL SPINK5 DEFB4B CHI3L2 IRF1 COL4A1 S100P RHCG CXCL11 CD24 GBP5 S100A7 CDH3 DSC2 PLA2G4E SERPINA3 CFB SPRR2A TUBA1C RASSF4 CRCT1 SAA1 MMP1 IL1RN CSTA S100A8 KRT17 SPRR1B SPRR2G LAP3 TGM1 CXCL10 KRT16 COXFA4L3 HIF1A MMP3 TNC KLK7 SPRR2E KLK6 SERPINB3 S100A9 KLK10 CTSC LITAF S100A7A SPRR2D STAT1 SPRR2F GJB2 SLC6A14 FCGR3A DSG3 LTF KRT6A FABP5 RNF213 PLA2G4D SAMHD1 LCE3D CSTB SAA2 KRT80 ADAMTS4 CDKN1A SERPINB13 IFIT3 SERPINB4 LCN2 SERPINB1 IDO1 CNFN GBP1 KRT6C
Column: mbio.03885-24-s0002.xlsx-Upregulated_Pustule_Genes-Unnamed_0; mbio.03885-24-s0002.xlsx-Upregulated_Pustule_Genes-gene

Genes (240): BGN CALHM2 CHP2 CD99 ZNF703 GYPC ADIRF FLNC CRACR2B FKBP2 SNORC MTX1 TNS2 CASKIN2 PTGIS CNN1 CRIP2 SCARA5 ELN SELENOM DNM1 MGST3 NHERF2 DCHS1 CCDC80 TSPYL2 FHL1 HTRA1 CCL5 FLG2 GSTM3 ADAM33 CFD MGP SOD3 IL17RE CPE CYBRD1 FBLN2 TPM2 CDHR1 S100A13 CCN5 APOD SERHL2 NBL1 HLA-DQA2 KRT19 CREB3L1 CTSG CAVIN1 FKBP10 ID3 LGALS3 FBLN1 MFSD2A HYI CLDN5 AQP1 KRT15 GPX4 PDK3 MAZ CXCL12 COL14A1 AGPAT1 VPS25 EPHB6 ITIH5 KIFC2 FXYD1 ICAM2 PKD1 F10 STAC2 POSTN ACTG2 NCALD DAPL1 SLC2A4RG POU3F1 ALDH3A1 KRT8 SOX18 ACTA1 PRRX2 SEMA3B DBP KLC3 NGFR APCDD1 PTGDS SLIT3 DEGS1 THRA WNT4 NDUFV3 SMOC2 ORAI3 MFGE8 OLFML3 SFRP2 C3 CSRP1 PLPP3 FIBIN CD248 HLA-DRB5 CORIN LIMS2 PI16 PPP1R16A DNAJB2 KRT18 IGFBP6 TPSAB1 SPTBN1 THEM6 CLEC3B ACAP3 GAMT MUCL1 AZGP1 EEF2K MT-ND5 EDF1 LTBP3 ADH1B CD34 EPHX1 MRC2 CCND1 NFIX MRPL23 IL11RA SPATC1L MRGPRF SDC4 GPC1 MYLK SCGB2A2 FLT3LG SYNPO2 DES CD52 SVEP1 ISLR PRDX2 EZH1 MYH11 TNXB CA6 PTH1R PALM ZDHHC8 EMP3 PER1 EFEMP2 TIMP3 CCDC3 LRP1 CLSTN3 PDK2 TRAPPC6A TCF7L1 CD1C TNFRSF19 AQP5 AHNAK2 SUN2 CKB SLC12A2 MELTF IL20RB ESPN ADCY4 IFITM1 LAMB2 COX7A1 SMDT1 SCARA3 TAGLN GAS2L1 CCL19 CCL14 KRT1 SLC43A1 COMP IGFBP5 MZT2B KANK2 PIP IFI27L2 NENF DPT SORBS3 GSN PPP2R2D SYT8 MEGF6 ADAP1 EPHB3 PLPPR2 LOX PCOLCE PTMS TNNI2 FASN CXCL14 FGFR1 CD207 PLAC9 TMEM119 MT-ND4L MFAP5 MFAP4 ACTA2 C12orf57 TNS1 TIMP2 BOC TGFB1I1 TSLIG3C NDUFB7 SELENBP1 GATA3 KRT77 TPPP3 CTSF ID4 ALDH3A2 DCD ACKR1 KRT2 CLEC11A LTBP4 PMP22 CYB5R3 TGFBR3 TPSB2
Column: mbio.03885-24-s0002.xlsx-Downregulated_Pustule_Genes-Unnamed_0; mbio.03885-24-s0002.xlsx-Downregulated_Pustule_Genes-gene

Paper: PMC11898715
